Paper: PMC13375114 (part 2 of 2)
Source: Rummagene, which extracts columns of genes from supplementary tables. Genes are given as human symbols even where the study used another organism, and not in the table's order.

Column: mcr-25-0964_supplementary_table_s4_suppst4.xlsx-Common_DEGS_in_All_Res_Models-369_common_elements_in_HER2_TAMR_and_FULR_and_not_in_MCF-7
Genes (329): ABCA12, ACKR3, ACOT7, ADM2, AGA, AGR2, AHR, AKNA, ANXA1, APOL6, ARFGAP3, ARHGEF2, ARMCX3, ARRDC4, ASF1B, ASNS, ATAD5, ATF3, ATF6, ATP2A3, ATP6V0A4, ATXN1, BEST1, BET1, BEX2, BHLHA15, BLM, BRCA1, BRI3BP, BRIP1, BTN3A3, C18orf54, C1GALT1, C1orf54, C21orf58, CALML5, CBX4, CCNA1, CCNE2, CCNF, CD55, CDC25A, CDC45, CDCA7, CDK2, CDKL2, CDT1, CEBPB, CEBPG, CENPI, CHAC1, CHAF1A, CHAF1B, CLDN1, CLGN, CLSPN, CNIH2, COPZ2, CPEB2, CPEB3, CREB5, CYP1A1, CYP1B1, DAPP1, DDIT3, DGLUCY, DHFR, DHTKD1, DMGDH, DNA2, DNAJB9, DNMT3B, DORIP1, DTL, DUSP10, E2F1, E2F2, E2F7, E2F8, EDA2R, EDEM2, EGR1, EIF2AK3, ELFN2, EMP2, EPB41L1, ERBB4, ERCC6L, ERICH2, ERLEC1, ERN1, ERO1B, ESCO2, ESPL1, EXO1, EYA2, FAABTP, FADS3, FAM111B, FAM81A, FANCD2, FANCI, FBXO32, FGFR3, FICD, FKBP11, FKBP14, FLRT3, FMNL3, FNDC10, FOXP2, FRY, FTH1, FTL, FUT3, FYN, GADD45A, GALNT16, GDF15, GFPT1, GINS1, GINS2, GINS4, GMPPA, GOLGA5, GPAT3, GPCPD1, GTPBP2, GTSE1, H2AX, HBEGF, HELLS, HERPUD1, HMOX1, HOXB9, HR, HRK, HSD17B7, HSPA13, ICA1L, IGFBP5, IL32, IL6, INHBE, ISG20, ITGB3BP, JMY, KANK2, KCNN4, KLF6, KLF7, KLHL24, KNL1, KNTC1, LAMC2, LARP1B, LARP6, LCN2, LHX2, LIG1, LMNB1, LRP4, LRRC49, LURAP1L, LZTFL1, MAP1B, MAP1LC3B, MAP2, MCM10, MCM2, MCM3, MCM4, MCM5, MCM6, MCM7, MGAT2, MIA2, MMS22L, MOV10L1, MTHFD2, MYBL2, MYCL, MYORG, NAALADL2, NAV2, NCAPG2, NECTIN1, NEU1, NFE2L1, NIBAN1, NRGN, NUPR1, NYNRIN, OLFML2A, ORC1, PACSIN1, PAG1, PCK2, PCLAF, PCLO, PFKFB2, PGM2L1, PGM3, PHF19, PIP5K1B, PKMYT1, PKP1, PLA2G4C, PLCH1, PLD1, PLEK2, PLEKHG1, PLEKHH2, PLPP5, PMAIP1, PNPLA8, POLA2, POLE, POLE2, POLQ, PPM1K, PPP1R15A, PRKCD, PRSS16, PTPDC1, RAB32, RAB39B, RAB3IL1, RAD51, RAD51AP1, RAD54L, RASD1, RBL1, RECQL4, REEP1, RET, RFC5, RGS16, RMI2, RNASEH2A, RNF187, RORA, RORC, RRM1, RRM2, SAMD11, SCAND3, SCEL, SEC24D, SELENOM, SELENOS, SEMA6B, SERP1, SERPINB8, SERTAD4, SESN2, SGTB, SH3BGR, SH3BP1, SIPA1L2, SLC1A4, SLC25A36, SLC33A1, SLC3A2, SLC43A1, SLC6A9, SLC7A11, SLC9D1, SMAD6, SPC24, SPC25, SQSTM1, SSR3, STC2, STON1, STX5, SYNE1, SYNE2, SYNE3, TCEA1, TCF19, TCP11L2, TERT, TES, TICRR, TIMELESS, TK1, TLCD3B, TMEM156, TMEM201, TMEM39A, TMT1A, TNFRSF10B, TNFRSF13C, TONSL, TP73, TRIB3, TRIP13, TRPV6, TSPYL2, TTC39B, TUBA1B, TUBB, TUBB4B, TUBE1, TYMS, TYRO3, UHRF1, ULBP2, UNG, VEGFA, VLDLR, WARS1, WDR17, WDR45, WDR76, WIPI1, WSB1, XPOT, XRCC2, ZBTB21, ZCWPW1, ZFAND1, ZMAT1, ZMAT4, ZNF367, ZNF841, ZSCAN31, ZWINT

Column: mcr-25-0964_supplementary_table_s4_suppst4.xlsx-MCF7_vs_FULR_DEGS-Gene_name
Genes (1551): AAK1, AARS1, ABCA12, ABCC10, ABCC2, ABCC3, ABCD1, ABHD4, ACACB, ACADVL, ACAT2, ACKR3, ACLY, ACOT7, ACP6, ACSL1, ACSL4, ACSS2, ACTB, ACTR10, ADAM22, ADAMTS17, ADAMTS19, ADAMTSL4, ADD3, ADGRF4, ADIRF, ADISSP, ADM2, AFAP1L2, AGA, AGL, AGR2, AHR, AIF1L, AIMP2, AJUBA, AKAP5, AKNA, AKR1A1, AKR1C1, AKR1C2, AKR1C3, AKR7A2, ALAD, ALCAM, ALDH1B1, ALG10, ALG2, ALPK1, ALYREF, AMOTL2, ANKRA2, ANKRD31, ANKRD42, ANLN, ANOS1, ANXA1, ANXA3, AP1S1, AP2S1, APOL6, AR, AREG, ARF4, ARFGAP3, ARHGAP11A, ARHGAP11B, ARHGAP26, ARHGAP33, ARHGAP9, ARHGDIA, ARHGEF2, ARHGEF26, ARHGEF38, ARHGEF39, ARL1, ARL2, ARMCX3, ARRB1, ARRDC3, ARRDC4, ASF1B, ASNS, ASPH, ASPM, ASRGL1, ASS1, ATAD2, ATAD5, ATF3, ATF4, ATF6, ATF7IP, ATG13, ATOSA, ATP23, ATP2A3, ATP2B4, ATP2C2, ATP5F1D, ATP5MC1, ATP5MC3, ATP5MF, ATP6V0A4, ATP6V1B1, ATP8B2, ATXN1, AURKA, AURKB, B4GALNT1, B4GALT7, B9D1, BACH2, BAG3, BARD1, BBIP1, BCAM, BCAS1, BCAT2, BCL2L12, BCL3, BCL7C, BEST1, BET1, BEX2, BHLHA15, BHLHE40, BIRC5, BLM, BLTP3A, BOLA3, BRCA1, BRCA2, BRI3BP, BRIP1, BRME1, BRMS1L, BRWD1, BTBD16, BTG1, BTN3A3, BUB1, BUB1B, C18orf54, C1GALT1, C1QL1, C1orf21, C1orf54, C21orf58, C4orf46, C5orf34, CACYBP, CALB2, CALCOCO1, CALM1, CALM2, CALM3, CALML5, CALU, CAP2, CAPN2, CARHSP1, CARMIL1, CARS1, CASP8AP2, CAV1, CBLB, CBX4, CBX5, CCDC112, CCDC150, CCDC170, CCDC186, CCDC71L, CCDC85B, CCDC85C, CCDC90B, CCDC91, CCHCR1, CCNA1, CCNA2, CCNB1, CCNB1IP1, CCNB2, CCND3, CCNDBP1, CCNE2, CCNF, CCNYL1, CCPG1, CCSER2, CD47, CD55, CDC25A, CDC42EP4, CDC45, CDC7, CDCA2, CDCA3, CDCA4, CDCA5, CDCA7, CDCA8, CDK1, CDK2, CDK7, CDKL2, CDKN1A, CDKN2C, CDKN3, CDT1, CEBPB, CEBPG, CELSR2, CENPC, CENPE, CENPF, CENPH, CENPI, CENPK, CENPM, CENPN, CENPP, CENPQ, CENPU, CENPW, CENPX, CEP128, CEP131, CEP15, CEP152, CEP164, CEP72, CEP78, CERS6, CFAP263, CFAP36, CFL1, CGN, CHAC1, CHAF1A, CHAF1B, CHDH, CHEK1, CHMP4C, CHPF, CHPF2, CHRNA5, CHTF18, CIP2A, CISD3, CIT, CKAP2, CKAP2L, CKAP4, CKS2, CLBA1, CLCN3, CLCN4, CLCN6, CLDN1, CLDND1, CLEC3A, CLGN, CLIC4, CLIP1, CLIP4, CLN6, CLPTM1, CLSPN, CMTR2, CNIH2, CNKSR3, CNNM4, CNP, CNTLN, CNTNAP2, COA3, COG3, COG5, COG6, COLGALT2, COPA, COPG1, COPZ2, COX6B1, COX7A2L, COX8A, CPEB2, CPEB3, CRABP2, CREB3, CREB5, CREBRF, CRELD1, CRIP2, CRLF1, CSE1L, CSRNP2, CT45A10, CTPS1, CTSB, CTSV, CXCL12, CYB5D1, CYB5R3, CYP1A1, CYP1B1, CYP2J2, CYP4F11, CYP4V2, CYP51A1, DAB2IP, DAPP1, DBF4, DBF4B, DBI, DBP, DCK, DCLK1, DCLRE1B, DCTPP1, DCXR, DDB2, DDIAS, DDIT3, DDIT4, DDOST, DDX11, DDX23, DDX39A, DEK, DEPDC1B, DGLUCY, DHCR7, DHFR, DHTKD1, DIAPH2, DIAPH3, DKK1, DLC1, DLGAP5, DMC1, DMGDH, DNA2, DNAH11, DNAJB11, DNAJB4, DNAJB9, DNAJC10, DNAJC9, DNAL4, DNHD1, DNMT1, DNMT3B, DNPH1, DOCK2, DONSON, DORIP1, DPAGT1, DSCC1, DSN1, DTL, DTYMK, DUSP1, DUSP10, DUSP12, DUSP16, DUSP4, DUSP5, DUT, DYNC2I2, E2F1, E2F2, E2F7, E2F8, ECE1, ECHS1, ECT2, EDA2R, EDEM1, EDEM2, EDEM3, EDN1, EFNB2, EGR1, EGR3, EHMT2, EID1, EID3, EIF1, EIF2AK3, EIF4E2, EIF4EBP1, EIF4EBP2, ELAPOR1, ELFN2, EME1, EML2, EMP2, ENTPD6, ENTPD7, EPB41L1, EPC2, EPHA2, EPHA4, EPN3, EPRS1, EPS8, ERAP1, ERBB4, ERCC6L, ERG28, ERICH2, ERLEC1, ERN1, ERO1A, ERO1B, ERP44, ERRFI1, ERVMER34-1, ESCO2, ESPL1, ESRP1, ETFB, ETS2, ETV5, EXO1, EYA2, FAABTP, FADS1, FADS3, FAM107B, FAM111A, FAM111B, FAM162A, FAM168A, FAM217B, FAM222A, FAM81A, FANCA, FANCB, FANCD2, FANCI, FANCL, FANCM, FBP1, FBXO32, FBXO5, FDFT1, FDPS, FEN1, FGF21, FGFR3, FH, FHL2, FICD, FIGNL1, FIRRM, FKBP11, FKBP14, FKBP3, FKBP4, FKBP5, FLOT2, FLRT3, FLT4, FLVCR2, FMNL3, FN3KRP, FNDC10, FNDC3A, FNDC3B, FOS, FOSL1, FOXI1, FOXM1, FOXP2, FOXRED2, FRAS1, FREM2, FRMD4A, FRY, FTH1, FTL, FUT3, FYN, GAB2, GABRB2, GABRP, GADD45A, GALNT12, GALNT14, GALNT16, GAMT, GATA3, GCC1, GCLC, GCLM, GDF15, GEMIN4, GEN1, GFPT1, GFRA2, GGH, GHITM, GINS1, GINS2, GINS3, GINS4, GLCE, GLTP, GMNN, GMPPA, GNL3, GNS, GOLGA2, GOLGA3, GOLGA5, GOLGA6L9, GOLT1B, GOSR2, GPAT3, GPCPD1, GPR19, GPRC5A, GPRC5B, GPRC5C, GPRIN1, GPSM2, GPT2, GPX8, GRB10, GREP1, GSDMD, GSK3B, GSTCD, GSTM3, GSTO1, GTPBP2, GTSE1, H1-2, H1-3, H1-5, H2AC11, H2AC12, H2AC14, H2AC16, H2AC17, H2AC20, H2AC21, H2AC4, H2AC8, H2AX, H2AZ1, H2AZ2, H2BC11, H2BC12, H2BC13, H2BC14, H2BC17, H2BC18, H2BC21, H2BC5, H2BC9, H3-3A, H3C1, H3C10, H3C11, H3C12, H3C13, H3C14, H3C15, H3C2, H3C7, H3C8, H4C1, H4C11, H4C12, H4C2, H4C3, H4C4, H4C5, H4C8, HADH, HASPIN, HAT1, HAUS1, HAUS5, HBEGF, HBP1, HDAC1, HEATR5A, HELLS, HERPUD1, HEXIM1, HINT3, HIRIP3, HJURP, HLA-B, HLCS, HLTF, HMCES, HMCN1, HMGB1, HMGB2, HMGB3, HMGCR, HMGCS1, HMGN2, HMGN3, HMOX1, HNRNPD, HNRNPM, HOXB9, HPDL, HPRT1, HPS3, HPSE, HR, HRK, HSD17B12, HSD17B7, HSP90AA1, HSP90B1, HSPA13, HSPA1A, HSPA1B, HSPA2, HSPA5, HSPE1, HUNK, HYCC1, HYOU1, IARS1, IBTK, ICA1, ICA1L, ICMT, ID3, IDH1, IDH2, IDI1, IER3, IFITM2, IFNGR1, IFRD1, IGDCC3, IGF2BP1, IGFBP5, IGSF3, IL17RB, IL21R, IL32, IL6, IMPA2, INCENP, INHBA, INHBE, INPP5F, INSIG1, IPO9, IQSEC1, IRF2BP2, IRX3, IRX5, ISG20, ISOC1, ITGA2, ITGA2B, ITGA3, ITGA6, ITGB3BP, JAG1, JMY, JUN, JUND, KANK2, KATNAL2, KCMF1, KCNK15, KCNK3, KCNN4, KCTD15, KDM5B, KDM6B, KDM7A, KIF11, KIF14, KIF15, KIF18A, KIF18B, KIF20A, KIF20B, KIF21B, KIF22, KIF23, KIF24, KIF4A, KIFC1, KITLG, KIZ, KLF10, KLF13, KLF6, KLF7, KLHDC3, KLHDC7B, KLHL24, KLHL5, KNL1, KNSTRN, KNTC1, KPNA2, KPNA7, KRCC1, KRT19, KRT7, KRT8, KRT80, KSR1, KYNU, LAGE3, LAMC2, LAMP3, LAMTOR4, LARP1B, LARP6, LBHD1, LCN2, LDHA, LDLR, LDLRAD4, LHFPL2, LHX2, LIG1, LIG4, LIN7A, LIPA, LIPG, LMAN1, LMLN, LMNB1, LMNB2, LMO4, LONP1, LONRF1, LONRF2, LOXL2, LPIN1, LRATD2, LRFN5, LRP4, LRR1, LRRC49, LRRC8D, LRRCC1, LSM3, LSM4, LSMEM1, LSS, LURAP1L, LYPD3, LZTFL1, MAD2L1, MAGED1, MAGI3, MAGT1, MAP1B, MAP1LC3B, MAP2, MAP2K6, MAP3K6, MAP9, MAPK3, MAPK6, MARCKSL1, MASTL, MATK, MATN2, MBNL2, MCFD2, MCM10, MCM2, MCM3, MCM4, MCM5, MCM6, MCM7, MCM8, MCTP2, MCUB, MDM4, ME1, MEGF9, MEIOC, MELK, MEX3C, MGAT2, MGMT, MGST1, MIA2, MICA, MICAL2, MID1, MID2, MIGA1, MIS18BP1, MKI67, MKNK2, MMS22L, MND1, MNS1, MOCOS, MOSPD2, MOV10L1, MPZL3, MRE11, MRPL16, MRPL41, MRPL57, MSH2, MSH6, MSMO1, MSTO1, MT2A, MTBP, MTCH1, MTDH, MTFR1, MTFR2, MTHFD1, MTHFD1L, MTHFD2, MTHFR, MTO1, MUS81, MVD, MVK, MYBL1, MYBL2, MYCL, MYH10, MYO10, MYO19, MYO1H, MYOF, MYORG, N4BP2, N4BP2L2, NAALADL2, NAGA, NAGK, NAMPT, NASP, NAT9, NAV2, NBPF12, NCAM2, NCAPD2, NCAPD3, NCAPG, NCAPG2, NCAPH, NCAPH2, NCOA7, NDC1, NDC80, NDE1, NDRG1, NDUFA2, NDUFB10, NECTIN1, NECTIN2, NEDD4, NEDD9, NEIL3, NEK2, NEK8, NEK9, NEMP1, NEMP2, NEU1, NFE2L1, NFIC, NFIL3, NFKB2, NFXL1, NHERF2, NIBAN1, NLGN1, NMNAT2, NMU, NNT, NOTCH3, NPC1, NPNT, NPR3, NRARP, NRCAM, NRGN, NRL, NRM, NRXN3, NSDHL, NT5C2, NTN4, NUCB2, NUDT1, NUDT8, NUF2, NUP107, NUP155, NUP188, NUP205, NUP210, NUP85, NUPR1, NUSAP1, NXPE3, NYNRIN, OGFRL1, OGT, OIP5, OLFML2A, ONECUT2, OPHN1, OPTN, ORAI2, ORC1, ORC6, ORMDL1, OS9, OSGIN1, OSGIN2, OSTC, OTULINL, P4HA2, PABPC1L, PACS1, PACSIN1, PAFAH1B3, PAG1, PAK4, PALLD, PALMD, PAPOLB, PARP1, PARP6, PARPBP, PBK, PCDHGA6, PCDHGA8, PCDHGB1, PCDHGB3, PCDHGB6, PCDHGC3, PCK2, PCLAF, PCLO, PCNA, PCNX2, PCSK9, PDE10A, PDE5A, PDIA3, PDIA4, PDIA5, PDIA6, PDS5B, PDZRN3, PEBP1, PEG10, PER3, PFAS, PFKFB2, PFKM, PGAM1, PGM2L1, PGM3, PGPEP1, PHF19, PHGDH, PHLDA1, PHLDB1, PHLDB2, PHYKPL, PIERCE1, PIF1, PIGA, PIK3C2A, PIP5K1B, PKIA, PKM, PKMYT1, PKN3, PKP1, PKP2, PLA2G3, PLA2G4C, PLAC1, PLCB3, PLCH1, PLCL1, PLD1, PLEK2, PLEKHG1, PLEKHH2, PLIN2, PLK1, PLK4, PLOD2, PLPP5, PMAIP1, PMEL, PMM2, PMP22, PNP, PNPLA8, POC1A, POFUT2, POLA1, POLA2, POLD1, POLD3, POLE, POLE2, POLQ, POLR1G, POLR2A, POLR2E, POLR2L, POLR3D, POP1, POTEE, POTEF, PPIB, PPM1K, PPM1N, PPP1CA, PPP1R15A, PPP1R3C, PPP1R9A, PPP2R5B, PPP2R5D, PRC1, PRDX1, PRDX2, PRELID2, PREX1, PRIM1, PRIM2, PRIMA1, PRKACA, PRKCD, PRKDC, PRNP, PRPF31, PRPS2, PRR11, PRR15, PRRT2, PRSS16, PRSS23, PRTFDC1, PRUNE2, PSAP, PSAT1, PSG9, PSMB3, PSMC3IP, PSME1, PSPH, PSRC1, PTGR1, PTH1R, PTK7, PTMA, PTPDC1, PTPN18, PTTG1, PVR, PXDC1, PXMP4, PYGB, RAB15, RAB1B, RAB30, RAB32, RAB39B, RAB3A, RAB3B, RAB3IL1, RAB6A, RAB8A, RABAC1, RABL6, RAC3, RACGAP1, RAD18, RAD51, RAD51AP1, RAD54B, RAD54L, RANBP1, RAP2B, RAPGEF2, RAPH1, RASD1, RB1CC1, RBBP7, RBKS, RBL1, RCBTB1, RCC1, RCN1, RCN3, RDH11, RECQL4, REEP1, REEP6, RET, RETREG1, REXO2, RFC2, RFC3, RFC4, RFC5, RFWD3, RFX2, RGCC, RGS16, RGS3, RHBDL3, RHOB, RHOBTB2, RHOQ, RIBC2, RIOK3, RMI1, RMI2, RNASEH2A, RND3, RNF145, RNF146, RNF157, RNF187, RNF19A, RNF26, RNF41, RNFT1, RORA, RORC, RPA1, RPA2, RPA3, RPL22L1, RPL39L, RPS6KA1, RPS6KA5, RRBP1, RRM1, RRM2, RTKN2, RTTN, RUNX1, RUNX1T1, RUNX2, RUSC1, S100A4, S100P, S1PR3, SACK1B, SACK1D, SACS, SAE1, SAMD11, SAMD12, SAMD4A, SAMHD1, SAPCD2, SASH1, SAT1, SC5D, SCAND3, SCARA3, SCD, SCEL, SCFD1, SDC1, SDHA, SEC11C, SEC22B, SEC23B, SEC24D, SEC61A1, SEC61B, SEC61G, SEC63, SECISBP2, SEL1L, SEL1L3, SELENOM, SELENOO, SELENOS, SEMA3E, SEMA3F, SEMA6B, SEPHS2, SEPSECS, SEPTIN3, SEPTIN8, SERP1, SERPINB1, SERPINB8, SERPINE2, SERTAD4, SESN2, SETD5, SFMBT2, SFN, SFXN1, SGO1, SGO2, SGTB, SH2D4A, SH3BGR, SH3BP1, SH3BP4, SH3TC1, SHC1, SHMT1, SHMT2, SIPA1L2, SIVA1, SKA2, SKA3, SKIDA1, SKP2, SLBP, SLC10A5, SLC12A2, SLC17A9, SLC1A4, SLC22A31, SLC25A19, SLC25A36, SLC27A3, SLC27A6, SLC29A1, SLC2A12, SLC2A4RG, SLC30A7, SLC31A1, SLC33A1, SLC35B1, SLC35E1, SLC35F6, SLC37A3, SLC39A14, SLC39A7, SLC3A2, SLC43A1, SLC44A2, SLC6A9, SLC7A1, SLC7A11, SLC9D1, SLCO4C1, SLCO5A1, SLF1, SLFN5, SLITRK6, SLX4, SMAD6, SMARCA4, SMC1A, SMC1B, SMC2, SMC4, SMOC1, SMOX, SMS, SMYD2, SMYD4, SNRNP25, SNRNP70, SNRPB, SNRPC, SNRPD1, SNRPD3, SNRPG, SORD, SOS1, SOX4, SPAG5, SPATS2L, SPC24, SPC25, SPDL1, SPIN4, SPR, SQLE, SQSTM1, SREBF2, SRP19, SRPRB, SSR1, SSR2, SSR3, SSR4, ST8SIA4, STARD4, STC2, STK39, STK40, STMN1, STON1, STOX1, STX3, STX5, SUCO, SUFU, SULT2B1, SUMO3, SUPT16H, SUPT3H, SUSD2, SUV39H1, SUV39H2, SVIL, SYCE2, SYCP2, SYNE1, SYNE2, SYNE3, SYTL1, SYVN1, TACC1, TACC2, TACC3, TAGLN2, TARS1, TAS2R4, TATDN1, TAX1BP1, TBC1D17, TBC1D2B, TBCEL, TCEA1, TCF19, TCOF1, TCP11L2, TEAD4, TECR, TEDC1, TEDC2, TERT, TES, TFDP1, TFE3, TFPI2, TGFA, TGIF1, TGM1, THBS1, THOP1, THRA, THSD4, TIAM1, TICRR, TIMELESS, TIMM10B, TIPIN, TK1, TLCD2, TLCD3B, TLR2, TM9SF2, TMED10, TMED2, TMED7, TMED9, TMEM106C, TMEM107, TMEM109, TMEM14A, TMEM150C, TMEM156, TMEM184A, TMEM201, TMEM236, TMEM260, TMEM263, TMEM267, TMEM39A, TMEM41B, TMEM43, TMEM45A, TMEM54, TMEM64, TMPO, TMT1A, TMTC2, TNFRSF10B, TNFRSF13C, TNFRSF21, TNS1, TONSL, TOP2A, TOPBP1, TOX4, TP73, TPI1, TPT1, TPX2, TRAIP, TRAM1, TRAPPC1, TRAPPC6B, TRERF1, TRIB1, TRIB3, TRIL, TRIM16, TRIM2, TRIM27, TRIM59, TRIP13, TRMT13, TROAP, TRPS1, TRPV6, TSEN34, TSPYL2, TSTD2, TTC17, TTC38, TTC39B, TTC39C, TTF2, TTK, TTLL12, TTLL7, TUBA1A, TUBA1B, TUBA1C, TUBB, TUBB2B, TUBB4B, TUBE1, TUBG1, TVP23B, TVP23C, TXNDC11, TXNIP, TYMS, TYRO3, UBAC1, UBE2C, UBE2J1, UBE2N, UBE2T, UBL4A, UBR7, UFM1, UGGT1, UGGT2, UHRF1, ULBP1, ULBP2, UNC13A, UNG, UPK1A, UPK2, UPP1, USO1, USP40, UST, VAT1L, VDAC3, VEGFA, VLDLR, VMP1, VRK1, WARS1, WDFY2, WDHD1, WDR17, WDR25, WDR35, WDR45, WDR5B, WDR62, WDR76, WEE1, WIPI1, WNT10B, WNT11, WNT5A, WSB1, XBP1, XPC, XPOT, XRCC2, XRCC3, YARS1, YIF1A, YIPF2, YIPF4, YPEL5, ZBED3, ZBTB21, ZBTB7A, ZCWPW1, ZDHHC12, ZFAND1, ZFAND2A, ZGRF1, ZIC1, ZMAT1, ZMAT4, ZMIZ1, ZMYM5, ZNF12, ZNF140, ZNF165, ZNF185, ZNF26, ZNF277, ZNF296, ZNF367, ZNF385A, ZNF492, ZNF519, ZNF529, ZNF541, ZNF550, ZNF558, ZNF561, ZNF572, ZNF608, ZNF621, ZNF674, ZNF695, ZNF770, ZNF841, ZSCAN31, ZSWIM6, ZWINT

Column: mcr-25-0964_supplementary_table_s5_suppst5.xlsx-Common_Upregulated_Genes-Geneid
Genes (205): ABCA12, ACKR3, ADM2, AGA, AGR2, AHR, AKNA, ANXA1, APOL6, ARFGAP3, ARHGEF2, ARMCX3, ARRDC4, ASNS, ATF3, ATF6, ATXN1, BEST1, BET1, BEX2, BHLHA15, BTBD8, BTN3A3, C1GALT1, C1orf54, C2orf81, CBX4, CCNA1, CD55, CD99, CDKL2, CEBPB, CEBPG, CHAC1, CLDN1, CLGN, COG8, COPZ2, CPEB2, CPEB3, CREB5, CYP1A1, CYP1B1, DAPP1, DDIT3, DMGDH, DNAJB9, DORIP1, DUSP10, EDA2R, EDEM2, EIF2AK3, EMG1, ERBB4, ERICH2, ERLEC1, ERN1, ERO1B, FADS3, FBXO32, FICD, FKBP14, FLRT3, FOXP2, FRY, FTH1, FTL, FUT3, FYN, GADD45A, GDF15, GFPT1, GMPPA, GOLGA5, GOLGA8M, GPAT3, GPCPD1, GTPBP2, HBEGF, HERPUD1, HMOX1, HOXB9, HRK, HSD17B7, HSPA13, ICA1L, IL32, IL6, INHBE, ISG20, JMY, KLF6, KLF7, KLHL24, LAMC2, LARP1B, LARP6, LCN2, LRRC49, LURAP1L, LZTFL1, MAL2, MAP1B, MAP1LC3B, MAP2, MARCHF1, MARCHF2, MATR3, MGAT2, MIA2, MOV10L1, MTARC1, MTARC2, MTCL3, MTHFD2, MYCL, NAALADL2, NAV2, NEU1, NFE2L1, NIBAN1, NUPR1, PAG1, PCK2, PCLO, PFKFB2, PGM2L1, PGM3, PIP5K1B, PLA2G4C, PLD1, PLEKHG1, PLEKHH2, PLPP5, PMAIP1, PNPLA8, PPM1K, PPP1R15A, PRSS16, PTPDC1, RAB32, RAB39B, RAB3IL1, RABGEF1, RGS16, RGS5, RNF187, RORA, RORC, SARS1, SCAND3, SCEL, SEC24D, SELENOM, SELENOS, SERP1, SERPINB8, SESN2, SGTB, SH3BGR, SIPA1L2, SLC1A4, SLC25A36, SLC33A1, SLC3A2, SLC43A1, SLC6A9, SLC7A11, SLC9D1, SPATA13, SPRY3, SQSTM1, SSR3, STC2, STPG4, STX5, SYNE3, TCEA1, TCP11L2, TES, TMEM156, TMEM39A, TNFRSF10B, TRIB3, TRPV6, TSPYL2, TTC39B, TUBE1, ULBP2, VAMP7, VEGFA, VLDLR, WARS1, WDR17, WDR45, WIPI1, WSB1, XPOT, ZBTB21, ZCWPW1, ZFAND1, ZMAT1, ZMAT4, ZNF841, ZSCAN31

Column: mcr-25-0964_supplementary_table_s5_suppst5.xlsx-Common_Upregulated_Genes-Gene_name
Genes (204): ABCA12, ACKR3, ADM2, AGA, AGR2, AHR, AKNA, ANXA1, APOL6, ARFGAP3, ARHGEF2, ARMCX3, ARRDC4, ASNS, ATF3, ATF6, ATXN1, BEST1, BET1, BEX2, BHLHA15, BTBD8, BTN3A3, C1GALT1, C1orf54, C2orf81, CBX4, CCNA1, CD55, CD99, CDKL2, CEBPB, CEBPG, CHAC1, CLDN1, CLGN, COG8, COPZ2, CPEB2, CPEB3, CREB5, CYP1A1, CYP1B1, DAPP1, DDIT3, DMGDH, DNAJB9, DORIP1, DUSP10, EDA2R, EDEM2, EIF2AK3, EMG1, ERBB4, ERICH2, ERLEC1, ERN1, ERO1B, FADS3, FBXO32, FICD, FKBP14, FLRT3, FOXP2, FRY, FTH1, FTL, FUT3, FYN, GADD45A, GDF15, GFPT1, GMPPA, GOLGA5, GOLGA8M, GPAT3, GPCPD1, GTPBP2, HBEGF, HERPUD1, HMOX1, HOXB9, HRK, HSD17B7, HSPA13, ICA1L, IL32, IL6, INHBE, ISG20, JMY, KLF6, KLF7, KLHL24, LAMC2, LARP1B, LARP6, LCN2, LRRC49, LURAP1L, LZTFL1, MAL2, MAP1B, MAP1LC3B, MAP2, MARCHF1, MARCHF2, MATR3, MGAT2, MIA2, MOV10L1, MTARC1, MTARC2, MTCL3, MTHFD2, MYCL, NAALADL2, NAV2, NEU1, NFE2L1, NIBAN1, NUPR1, PAG1, PCK2, PCLO, PFKFB2, PGM2L1, PGM3, PIP5K1B, PLA2G4C, PLD1, PLEKHG1, PLEKHH2, PLPP5, PMAIP1, PNPLA8, PPM1K, PPP1R15A, PRSS16, PTPDC1, RAB32, RAB39B, RAB3IL1, RABGEF1, RGS16, RGS5, RNF187, RORA, RORC, SCAND3, SCEL, SEC24D, SELENOM, SELENOS, SERP1, SERPINB8, SESN2, SGTB, SH3BGR, SIPA1L2, SLC1A4, SLC25A36, SLC33A1, SLC3A2, SLC43A1, SLC6A9, SLC7A11, SLC9D1, SPATA13, SPRY3, SQSTM1, SSR3, STC2, STPG4, STX5, SYNE3, TCEA1, TCP11L2, TES, TMEM156, TMEM39A, TNFRSF10B, TRIB3, TRPV6, TSPYL2, TTC39B, TUBE1, ULBP2, VAMP7, VEGFA, VLDLR, WARS1, WDR17, WDR45, WIPI1, WSB1, XPOT, ZBTB21, ZCWPW1, ZFAND1, ZMAT1, ZMAT4, ZNF841, ZSCAN31

Column: mcr-25-0964_supplementary_table_s5_suppst5.xlsx-Common_Downregulated_Genes-Geneid; mcr-25-0964_supplementary_table_s5_suppst5.xlsx-Common_Downregulated_Genes-Gene_name
Genes (163): ACOT7, ASF1B, ATAD5, ATP2A3, ATP6V0A4, BLM, BRCA1, BRI3BP, BRIP1, BTBD8, C18orf54, C21orf58, C2orf81, CALML5, CCNE2, CCNF, CD99, CDC25A, CDC45, CDCA7, CDK2, CDT1, CENPI, CHAF1A, CHAF1B, CLSPN, CNIH2, COG8, DGLUCY, DHFR, DHTKD1, DNA2, DNMT3B, DTL, E2F1, E2F2, E2F7, E2F8, EGR1, ELFN2, EMG1, EMP2, EPB41L1, ERCC6L, ESCO2, ESPL1, EXO1, EYA2, FAABTP, FAM111B, FAM81A, FANCD2, FANCI, FGFR3, FKBP11, FMNL3, FNDC10, GALNT16, GINS1, GINS2, GINS4, GOLGA8M, GTSE1, H2AX, HELLS, HR, IGFBP5, ITGB3BP, KANK2, KCNN4, KNL1, KNTC1, LHX2, LIG1, LMNB1, LRP4, MAL2, MARCHF1, MARCHF2, MATR3, MCM10, MCM2, MCM3, MCM4, MCM5, MCM6, MCM7, MMS22L, MTARC1, MTARC2, MTCL3, MYBL2, MYORG, NCAPG2, NECTIN1, NRGN, NYNRIN, OLFML2A, ORC1, PACSIN1, PCLAF, PHF19, PKMYT1, PKP1, PLCH1, PLEK2, POLA2, POLE, POLE2, POLQ, PRKCD, RABGEF1, RAD51, RAD51AP1, RAD54L, RASD1, RBL1, RECQL4, REEP1, RET, RFC5, RGS5, RMI2, RNASEH2A, RRM1, RRM2, SAMD11, SEMA6B, SERTAD4, SH3BP1, SMAD6, SPATA13, SPC24, SPC25, SPRY3, STON1, STPG4, SYNE1, SYNE2, TCF19, TERT, TICRR, TIMELESS, TK1, TLCD3B, TMEM201, TMT1A, TNFRSF13C, TONSL, TP73, TRIP13, TUBA1B, TUBB, TUBB4B, TYMS, TYRO3, UHRF1, UNG, VAMP7, WDR76, XRCC2, ZNF367, ZWINT

Column: mcr-25-0964_supplementary_table_s8_suppst8.xlsx-GOBP_INTEGRATED_STRESS_RESPONSE-SYMBOL
Genes (40): ABCA7, AGR2, ATF4, BATF, BATF2, BATF3, BOK, CEBPA, CEBPB, CEBPD, CEBPE, CEBPG, CREB3, CREBZF, DDIT3, EIF2AK1, EIF2AK3, EIF2AK4, EIF2S1, FOS, FOSL1, HSPA5, IMPACT, JUN, JUNB, MAF, MAFB, NCK1, NCK2, NFE2, NFE2L2, NFE2L3, OMA1, PPP1R15A, PPP1R15B, PTPN1, PTPN2, QRICH1, TMED2, TMEM33

Column: mcr-25-0964_supplementary_table_s10_suppst10.xlsx-string_interactions-node1; mcr-25-0964_supplementary_table_s10_suppst10.xlsx-string_interactions-node2
Genes (85): ABHD12, ACSL1, ACSL3, ALDH3A2, ASPH, ATG9A, ATL2, ATP13A1, BCAP31, CAMK2B, CDC42, CDIPT, CKAP4, CYB5R3, DDOST, DHCR24, DHCR7, DHRS7B, DNM1L, EIF5A2, EPHX1, ERAP1, ERGIC1, ESYT1, GALNT2, HACD3, HMOX2, ITPR3, KPNA2, LBR, LPCAT1, LRRC59, MAP3K5, MIA3, NBAS, NCEH1, NSDHL, OSBP, OSBPL8, PDIA5, PDIA6, PITPNB, PLD2, PLOD1, PLOD2, PNPLA2, POR, PTPN1, RAB3GAP1, RAB3GAP2, RAC1, RHOA, RPL27, RPN1, RPS26, SCAP, SCFD1, SEC13, SEC22B, SEC23A, SEC23B, SEC24B, SEC31A, SEC61A1, SGPL1, SLC27A2, SRPRA, SRPRB, STT3B, SURF4, TECR, TM7SF2, TMBIM6, TMEM214, TMEM33, TMEM41B, TMEM43, TRAM1, TUSC3, UBAC2, UFD1, VAPA, VAPB, VMP1, YIPF5
